Source: Rummagene, which extracts columns of genes from supplementary tables. Genes are given as human symbols even where the study used another organism, and not in the table's order.

Genes (834): DLC1, MED13L, FAIM2, TLR6, FOS, CSNK1E, NUTM2F, UBTD2, FCGR2A, TIMM8A, SEC61A2, MYRIP, NT5DC3, PTAFR, SLC10A5, MVB12A, SPEF2, ALDH16A1, F11R, GORAB, TJP3, ZFAND1, CD244, EHHADH, TOR1B, MGAT3, ZKSCAN7, MMD2, TLE6, CDIN1, H4C4, ITLN2, DNAH9, TMEM163, PLBD2, GXYLT2, MTRES1, LNPK, SULT2A1, MED25, STK4, SERTAD1, SLC25A30, RCOR3, CAPN12, DCP2, C1QTNF6, SYNPO2, NIPA1, STXBP4, THOC1, SMURF1, ZBTB5, HSD17B11, KCNQ5, ZNF827, SCRG1, DDR2, P2RX4, DNAH17, ZNF81, MPZL3, CHRAC1, ARHGAP23, UTF1, CKM, FEM1A, RNFT1, KIAA0040, SPPL2A, CABP5, GABPA, LTBP2, MYO1F, RNF135, SLC25A44, SPTLC1, LRP2BP, PLA2G2A, PCF11, BAHCC1, H2AZ2, PRDM11, EPB41L2, CLN8, ACOT8, SCAMP4, ZNF394, DLEC1, NEURL1, MOB1B, CMTM6, GREM2, PLPP5, CMKLR1, PPIAL4E, PODXL, MRGBP, LYPLA2, TBC1D25, SELENBP1, MLKL, HEY1, STK24, MIER2, MILR1, HSPG2, RNF34, SFMBT1, HNRNPA1L2, GHITM, ENOSF1, R3HCC1L, DYM, INTS5, ZNF79, COL21A1, VPS37B, HM13, ADH5, PHETA1, CD72, CYP27A1, BARHL2, LRRC20, CLIP4, CCPG1, ZDHHC17, PHF20, DNAL4, FAM174B, TAB2, TATDN3, UBE2G1, MED28, MED18, MPPE1, ST7, KLHL23, ISCA1, DRAXIN, PTPRA, CBFA2T2, CCDC190, MTMR14, HMOX2, CTH, ENC1, OSBPL11, SLC27A1, VPS8, CTPS1, TRIM27, AURKB, R3HDM2, RABEP1, ZNF18, PTGES, SLC35E3, ACTL6A, CCDC9B, KIT, ATP13A1, SETMAR, SPMIP3, PIM1, DAB2, TENT5B, PRPS1L1, CPNE4, C16orf82, LDHD, AMIGO2, HMGN2, ACP7, ARMH3, DTNBP1, KIFC1, SYCP2L, MIER1, RPN2, MEFV, ZNF552, NFIA, CCDC32, ZP3, CHD2, CHSY1, PLEKHM1, AKIRIN2, CELSR1, XPO7, FBXW11, ECHDC2, TNFRSF10A, HLA-E, ENSA, POLR3E, RRP1, SPESP1, ZC3HAV1, PLAAT3, LIMS1, PITX1, PTGFRN, C9orf85, MATN1, PPP2R2D, DCAF16, PSAPL1, CYRIB, ZNF346, SPTBN1, RELT, CXCR4, NUB1, ARFGEF1, PDPK1, FAM13B, LOC728743, RUBCN, FAABTP, ANKRD39, MAP4K1, HDAC1, SALL4, TTYH3, SLC35F3, SERPINC1, SMOX, SGPP1, KIAA0513, ANP32B, KLHDC4, FBXO45, IFT88, EGLN3, PKIB, MKRN1, TMEM67, GFI1, NR1D2, RBM15, CACNA2D4, NUP153, HAPSTR1, EIF3A, TBL1XR1, TEKT3, ADAM22, ILRUN, ZRANB3, WDR19, DPP7, PPP1R21, TBC1D1, MRPS33, AGAP1, FFAR2, OTUD3, LRRC37B, TTC32, PAMR1, ACOX3, GRAMD4, ZNF93, NOXA1, SRPK2, SPPL3, SUB1, ENPP7, HDHD5, MRPL45, PPP1CB, ZNF70, USP54, PIK3R1, YAE1, IMMT, ZNF114, CTSC, PGK1, SERINC5, FHL2, SYF2, CRX, BRF1, C12orf76, KHDRBS1, BRSK1, NSD2, PLK5, SLC66A2, ATOSB, TSPAN1, TLK1, SYT9, PPAT, ARHGAP45, MAFA, SEMA4F, MYG1, KREMEN2, PDE11A, IER5L, PLAAT2, RAD50, PIGN, RCAN3, RBPJ, THSD4, PSKH1, BMP2, NATD1, COPB2, CFDP1, LRRTM1, PRX, ORAI1, SORD, RBMX, CLNS1A, ZNF684, ARL5B, SMU1, ZNF544, SCAF8, POP4, LIPC, TMEM177, DHRS7B, HNRNPM, ZMYM2, SHF, VWA8, USP43, GALK1, CDC123, PITPNA, RNF111, HYOU1, STOX1, DCAF12, DAPP1, H2AC8, TIPE1, TRAPPC14, ZSCAN20, CHCHD4, RBM46, MYO15B, KLRG2, SEC63, DMD, CABCOCO1, LYPLAL1, SNX8, TMC3, C5AR2, NUFIP2, LIG3, LIMA1, RSRC1, CLEC11A, SYT17, CCSER2, CREB3L2, SPRYD3, RHBDF2, PABPC4, GYPC, CHD7, LGMN, NUDT12, MBNL1, WDR76, DDA1, TLE2, DAGLB, NPFFR2, DOK2, HEMGN, DNAJC12, ALS2CL, NLN, DEMA1, LUZP1, DNAJB1, SOX4, SLC68A1, TOM1L2, CYP1A2, MID1IP1, EXOSC8, UBR5, EGFL6, MAP3K7CL, DENND1A, AGT, MDM4, CEBPG, SNX22, CPOX, DUSP21, NXPH3, GRP, LIPT2, CCSAP, IRS2, GCNT2, NKRF, RPL26L1, NOLC1, USP3, CYTH4, ANAPC5, FTCD, POLE2, MKKS, CPT1C, ITIH6, RASGRP1, CLIP2, PANX1, GRAP2, GPR183, FDPS, COBL, RASAL1, SMIM8, GHRHR, SETBP1, PSMG4, C9orf50, RUFY3, SBK2, SUZ12, ST13, CYP2D6, REEP3, RRAGC, SPDEF, SLC2A12, TMEM138, GSTM2, ATXN2, MCEE, UQCC3, CCNT1, NIPA2, FAM110A, ALOX15, HSPA1A, AMPD3, KLF3, ADAM2, PXN, ERN2, STAM, USP45, DDX25, SNRPD1, ACSM1, TCF7L2, RHOD, KRT8, PFKFB4, IFI30, PAK1, MTERF1, ANXA2, ZNF764, RABEP2, MACF1, STAT5B, APLN, ZSCAN5B, TM9SF2, CTC1, SLC25A53, WAC, TAF13, ARHGAP17, NOA1, TTC38, SDC3, MON1B, ZDHHC14, METTL22, ECE1, TBC1D9B, POLR1B, TIMP3, CAMKK2, SAMD5, SLC25A42, ZNF652, SAMD7, WBP1L, GABPB2, ASCC2, HMGXB4, PLEKHM2, CAPN9, PECAM1, PPP6R3, IRAK4, NPTXR, ERCC1, RFC1, BRME1, IL36A, CEP68, TOX2, ZBTB6, RND2, XBP1, CAV1, ORAI2, SLCO1B1, LIG4, SPRY4, MYO18B, BACH2, RIF1, MICAL2, ZBTB16, RNF139, LAS1L, VDAC2, HIP1, ANAPC7, OAZ1, NAA60, BICD1, LAX1, SP1, EML6, PGD, MAPKAPK5, POT1, COPS4, ARNT, FCGR3B, CHRDL2, GTF2A1, VPS54, DUSP10, FBXO43, SHLD2, CD22, TASP1, HDAC8, ISOC2, CERS4, CYB5D2, CLEC3A, MSH2, MT4, PLCG2, UBE2F, NUDT13, PTGIS, ABRA, GDF5, ADORA2B, TRIM69, SNAP23, SBF1, BORCS7, STK17B, FLNB, MAP2K5, SDHAF4, CPSF1, PHACTR4, F2R, DNAJB4, PCED1B, OR52B6, API5, ZNF414, UBE2W, EPHA10, MAPRE3, DNAJC6, ASH1L, DIO1, GPR37L1, L3MBTL2, LAT, SARM1, PAXX, SMAD1, NFIX, OTOP3, BNIP3, VCL, HS3ST4, ANGEL2, ZNF341, THUMPD3, ERGIC2, ZNF496, RAC1, PRDM8, DCAF11, TBC1D12, STARD9, RMI1, TRIM8, RTN2, DMC1, ARHGEF15, FN3KRP, CECR2, FZD2, TMEM120B, AMBRA1, CDT1, DPY19L4, PALM2AKAP2, CMSS1, APOC1, PYCR1, MDM2, MYC, ADAMTS10, NYX, LYPD3, B3GALNT1, RBM23, KCND1, EVI5, COMMD7, EVI2B, PEAR1, LTBP1, CBX5, ETFB, HDGF, FCGR2C, SUMO2, CHPT1, RASD2, S1PR2, ARPC1A, UCMA, NCS1, SLC26A8, LDAH, ZNF446, DUSP5, FOXK2, RAB11B, NDUFB4, ANXA2R, FOLR3, RIOX1, GABARAPL1, CNOT1, MFAP2, SORL1, PISD, KCTD20, CLPP, TBC1D2, CREB1, HSD17B12, PLA2G12A, PDCL3, SMCO1, ANKMY2, RHCG, AIMP2, ACOT11, PCP4, CFAP68, SPTBN4, B4GALNT1, ZYG11A, ERICH6, TOP2B, SOX6, CELA3B, APOOL, MTG1, ZNF628, TMEM207, BTBD1, CYB561, MKRN3, LRTOMT, SMIM20, PDZD8, DVL3, HECTD1, MKLN1, KCNK1, PKMYT1, AHDC1, C5AR1, RNF4, THG1L, ISCU, CLU, ZNF689, GPR101, PPFIBP1, ZDHHC7, EIF2B3, OSR1, CDIP1, CMTR1, HECTD4, USP10, KPNA5, CDKL3, FOXO3, LYRM1, PIAS1, SLC25A51, DENND10, AHCTF1, SNX3, MACO1, CCL25, DHFR2, SARAF, RPGRIP1, COL9A2, MBNL2, CLSTN1, FAIM, CIT, KDM2A, MOGAT3, PIK3AP1, BAD, ACSL1, MAPK8IP2, GOLM2, IMPA2, NHLH2, ATP1B3, ZNF367, SLC5A8, SLC30A10, PPTC7, CAP1, PPIE, PFDN2, TCF3, LRRC47, KBTBD3, SSH1, PALD1, MIIP, SIMC1, ZHX1, TFB2M, ATP8B2, UPP2, CAPZA2, SS18, RAPH1, NCK2, THY1, TNFSF10, RFPL1, THEMIS2, REX1BD, BUD13, TCEA1, RASAL2, TENT2, PHTF1, CYFIP2, DERA, CDKL4, GGPS1, RASGEF1B, RP2, GALNT5, RAB6A, LRFN1, H2AC12, MAP1LC3C, SEMA6B, HKDC1, CLK1, EIF4B, PHF6, KCNN4, LDLRAD2, LMO7, EID2, NSMAF, PRKAR2A, KLHL18, TSPAN15, EGFLAM, KDM1A, RETREG3, SMURF2, VBP1, SLC22A5, NUP85, STK40, TMEM233, GFRA4, TEF, IL10RA, PACRG, PTPRS, HPRT1, PADI6, PAGE5, FOXD2, C4BPA, KPNA6, SERPINB1, HYCC2, C1orf35, PPIL3, HSPA5, BCAR3, MYO9B, RETN, RPP40, RABEPK, SERPINB9, TBC1D31, LEFTY2
Column: NIHMS223183-supplement-3.xls-Sheet1-closest_gene_overall
Caption: In addition to the expected targets, many additional loci are associated with Pol III (**Supplementary Fig. 3**)

Genes (853): MYO1F, CDC27, TRPM6, ULK2, HPS6, PTPN4, HEXB, PSMA3, TTI2, CCT8, ANKRD16, GCC2, ABHD13, HEPHL1, VPREB3, RBM20, SORCS2, COMTD1, NRN1L, MPV17L2, ERI1, AGT, RPL6, TAS2R1, DCP1B, OMG, FCGR3B, ZNF23, XPO7, ACOX3, SPNS1, FTHL17, NSL1, LGR6, MROH8, SERINC5, SHOX2, DDHD2, LEPROTL1, RCOR1, PSMB4, SLC22A16, MED16, ADAT3, CC2D1A, HAAO, CLDN16, VMA22, TRIM43, KPNA2, EPCAM, GSTA4, TTC39C, KDM2A, PCED1B, SUMO4, STAC3, LNX1, HSPA1L, SLC27A4, TNN, ANP32B, SPRY1, MPHOSPH10, CRYL1, UCN2, MAGEL2, IMPA1, ATP5PF, RBM12B, RPS29, UQCR10, TM2D1, USP2, STARD5, FJX1, SYN3, PAQR4, CGB1, ABCB9, PCARE, DKK3, PUS7L, SUN2, ZNF77, SEMA4C, PHGR1, DST, H2BC5, GANAB, KRT18, AKAP9, ESF1, KDELR2, KPNA7, FDXACB1, COG3, ZNF14, KDM2B, ILF2, AMZ1, FRMD5, TMEM167B, SEC24D, SPRED2, NUFIP1, TANC1, BLVRB, ZNF18, FOLR1, NIF3L1, EVX2, MAP3K13, NCKAP1, RHOF, HAUS2, FOXK2, DNAJA1, SPDYA, CASD1, PLXDC1, PIH1D1, RBM24, RAB3C, PDGFRA, TCP10L, HPRT1, NUP85, PDE4DIP, ADAMTS10, HACD1, CPT1A, WDR35, LRRK1, SIRT1, RAB11A, SLC25A13, SUZ12, OCRL, MAP2K4, ARL3, JAML, AQP1, SORCS1, NXNL1, SCYL1, ANAPC1, SPTBN1, MRPL48, FBXO31, RSRP1, HEYL, SERINC1, RAB40B, AMPH, LCMT1, ADSS2, AANAT, C10orf95, GNRH2, PKDREJ, FBXL14, CSRP2, CNST, HNRNPK, ANTXR2, HGD, PIP5K1C, ENTHD1, PTHLH, MED18, PKLR, TMEM214, WSCD2, ZNF322, RIPK1, GCM2, GPBP1, PLA2G4B, SLC8B1, MARCKSL1, NOXRED1, RELCH, PRCC, MDM2, C6orf118, PCK2, CBX6, ANKRD13A, PRKN, RNF186, FFAR1, ZNF587, AKAP7, C9orf153, NCOA7, POLR2B, STRAP, SHF, SCARA3, ZNF101, DOCK8, SLCO1B3-SLCO1B7, ARHGAP5, TAF9B, PLA2G4C, TOR1B, TTC19, DAP3, DNASE1L3, ARMCX3, ELF3, CHD1, C8orf74, PECAM1, SNTA1, LAPTM5, GATA2, USPL1, SMARCD3, CAPN9, REP15, YIPF1, EIF4G3, YES1, EXD3, CNNM2, OPN1SW, FNDC9, LRRC70, FCGR3A, PHYH, KIF9, ZSWIM3, RBMX, RIMS1, RRP1, ANAPC5, LRG1, CD19, CAV2, SHANK1, LPIN1, BRAF, CRLF1, CASP6, GABBR2, LHX2, STX11, MOBP, GPR37L1, DHDDS, LMBR1, IRAK2, ZNF169, UBE2A, OLFML1, PELI1, ARMC3, SYNPO, ADH4, ACP3, RPL15, UIMC1, NDUFB11, GPATCH8, SLC39A4, SLC27A5, PHC2, H2AC6, TRMU, CHMP4C, TMEM61, NLK, SHQ1, PPP2CA, SLC25A35, SPTSSA, RNF24, MYDGF, DNMT3B, PGAM1, SHCBP1L, GALP, RPL5, ZNRF1, ZKSCAN5, UAP1, SLC9A7, UNC13B, GAL3ST4, NIT1, P2RX7, ZC3H12B, THAP2, LYPLA1, GPR15LG, GREB1, PLLP, JMJD1C, DUSP10, CBX2, SIT1, REEP5, NNMT, SAP30, FUZ, STIM1, MAX, RAC2, UBAP2, TOMM34, ITPRIPL2, FILIP1L, SERTAD3, CCDC117, TIA1, ACAP2, LGALS7, GORASP2, NSUN6, CPNE9, LMTK2, SLC35E3, TOR1A, NAT16, B2M, MAGEF1, PSMB3, BICDL1, TBXT, WDR5, EIF3B, PPP1R13L, PHB1, PRAM1, RASEF, NUDT5, DNAI4, MAPKAPK5, SULT2B1, POLG, MAPK14, IL5, HARBI1, KNL1, FRG2, H4C8, ATP6V0E1, RGS4, NDUFB3, SMAP2, CCDC91, ABT1, MAF, TLE5, TMEM43, NMS, PIK3CD, BZW2, AASDHPPT, STAT5A, VAT1, BST2, AKIRIN2, GC, PHACTR4, FAM114A1, RAB19, REEP3, PUS3, CFAP52, TACR2, P4HA1, PRPF18, STK10, AKR1D1, OTOP2, ADM5, NAGK, M1AP, ABI2, UTP6, AAAS, MCM5, NOC3L, PPDPFL, EXO1, APOE, NUMB, GSTM4, SSC4D, CELSR1, RPL23, FAM168A, UQCR11, CDH5, RAB39B, MDM4, CRX, SOCS7, EID2B, PRKAG3, MRPL34, FAM199X, IFT56, POLR2K, SLTM, PRPS1L1, ZNRF4, SIRT4, H2BC12, PMF1, C9orf152, HNRNPC, CALML4, CADM3, IGFBP6, WBP4, COX11, C7orf33, CFAP73, TGS1, PTGES, CATSPER3, H4C4, MYOZ1, B4GALT5, POPDC1, TM6SF1, PRR3, PMCH, RFC2, TMEM39B, ATL3, ETV1, SLC26A5, NUF2, SLC38A7, ZPR1, MAP3K7, TUBG1, ALKBH7, CSK, GABRG3, SSBP3, KLHL36, TMEM52B, DCUN1D3, SOS1, PPRC1, SUGT1, TNXB, TNRC18, SH2B3, NFKBID, TRIM6, TRAPPC9, LASP1, MMD2, PPP2R2D, RSBN1, IGF2BP2, SPMAP1, RS1, AREL1, RC3H2, STK26, ICE2, ARMC6, SH3BP4, TYW2, PPT1, CLEC2L, NFIB, MLLT11, GAP43, GJB5, HPCAL4, GDF7, LLGL2, KCNE3, CITED4, NCOA3, OS9, LIFR, GRK7, SULT2A1, GPRC5C, ZMYND11, ARID5B, HSBP1L1, FOSB, PDCD4, SAT1, GIPC2, ATP6AP2, SYCE1L, GALE, CROCC, GALNT7, IL6R, H3-3B, USP48, GRAMD4, LRATD1, EIF3K, SCRG1, DRC3, KCNH1, MEX3D, SUPV3L1, RHPN1, FICD, C5AR2, LIN54, PURB, CCL26, KLC3, MMAA, ELAVL1, ADAM33, MCEMP1, NGFR, ARID4B, PIK3R3, DYNC1LI1, PLCD1, ST6GALNAC1, ARPC1B, TEX101, SLC47A1, LRP3, RFT1, SMCO2, UBXN6, COMMD3, AQP11, CYP2D7, RAC1, SUMF1, ZUP1, FERMT1, ZZEF1, H2AC12, DAO, RARB, GPR137, TMPO, BRAP, SPATS2L, CHMP4B, ESCO1, SLC25A18, NODAL, FHL2, SPMAP2, MAD2L2, OXA1L, ZNF597, NSUN3, TCTN1, CEP70, CDK17, SP7, FAM174B, MRPL35, PPP6C, JSRP1, ZNF695, BBS2, NCMAP, STXBP5, RPUSD2, SERPINB9, SEL1L3, MORF4L1, CLIC3, GHSR, SLC39A10, C18orf32, LSM10, CALHM3, PPIAL4F, ZNF579, HES7, SLC10A3, COA6, DGKH, CFAP418, PXT1, KAT6B, KIF13A, SACK1A, FAM149B1, TST, GAPVD1, RHOB, CELA3B, CNOT4, C15orf61, STMN2, NMD3, IL36G, ACHE, GRIN1, NUMA1, PPIB, GPR37, CLVS1, CRACD, LYL1, WDR93, ZNF774, PALM2AKAP2, LOXL4, MKLN1, TMEM259, ZNF839, GJB7, GNB4, PMS2, C9, FZD3, PADI4, ABAT, SART3, ANKRD42, ZNF785, POLR1E, SC5D, VPS11, SMAP1, CREB3L1, PACS2, NEMF, SCP2, TEX35, AMHR2, SMARCC2, RAP2B, NELL1, RFWD3, ZNF106, RHCE, SLX4IP, RNF138, FYTTD1, MYNN, ITLN2, HEMGN, GOLGA5, FBXL22, VAC14, NMRAL1, H3-3A, KLK4, TMEM170A, ANKRD37, ALG5, NCAPG, PPP6R3, MIEF1, TTC32, ZNF445, LYN, ARL8A, ACOT4, VTN, TTL, GNGT2, NAT14, KDM6A, USP14, PRAME, CEBPD, DDI2, SLC25A20, LYPD5, DPF3, PTTG2, SPRY4, TOM1, XPNPEP3, OXR1, HAUS8, CGB2, CEMP1, PAOX, LY6E, SLC2A8, ZKSCAN2, IDO1, STON2, RND3, SGTB, SIAH2, MYOM2, LAMTOR3, ODF1, GAS2, SARAF, DCAF10, CSTB, GIMAP8, TSLIG2, SERPINB1, CHMP7, NTMT1, ADAT2, HMOX2, SYT3, RAX, KIFC1, TMIE, HSD17B11, PROK2, LRRC71, UQCC1, OGFR, ZNF263, TMEM184B, TRNP1, TRIM24, NOX5, CASQ2, SCLY, ZMYND8, FBXO27, WWOX, TXN2, SSTR3, RPS6KC1, ACE, ZNF274, MAGED2, DHX40, TXLNA, IRF2BP2, DARS1, OVCH1, ZNF680, VENTX, HSPA6, UBAP1, ZNF688, C4BPB, USP22, ZDHHC7, ARPC3, DOK2, MACIR, LTA4H, APRT, SACM1L, MRPL11, AGA, ZNF628, ITLN1, VSIG10L, OR6S1, PLCD4, EMX2, CPD, MACF1, POLR2E, HABP4, RGR, MTPN, PRMT5, ACTR3, SLC52A3, SPATC1L, EXO5, EIF2B5, MPPE1, VAV1, MFAP1, SLC25A40, CARD8, PFAS, MRPL4, ARHGAP10, TMEM115, GIPC1, RESF1, EEF2K, BNIP3, TUBB2B, ZFR, HSPBP1, SMC3, IMPA2, SCAND3, GARIN1B, TBC1D5, PLK1, PYCR2, PRKAB1, PAICS, KRTDAP, ZNF253, IFT70A, TGDS, PLEKHF1, CYB561A3, GPR179, ID3, DHX34, ABHD17B, CHADL, PLAAT3, RAB38, KRABD3, PHTF2, SKOR1, RGMA, KIAA0513, NIPA2, SUMO2, ZFYVE1, CCKAR, WDR53, PRRX1, YWHAQ, R3HDM1, MYCBP, EGF, PHOSPHO2, MRPL55, SERTAD1, METTL26, GLUD1, EXTL1, LSM11, RNF34, SPNS3, FGR, GBX2, SCIMP, SLC14A2, IFNL1, FUBP1, KDM8, FAM184B, RPN1, PRR14L, FBN3, ZNF830, SERBP1, PLEKHG2, NIPA1, GPR15
Column: NIHMS223183-supplement-3.xls-Sheet1-second_closest_gene_closest_gene_with_a_different_name
Caption: In addition to the expected targets, many additional loci are associated with Pol III (**Supplementary Fig. 3**)

Paper: PMC3350333
